Paper: PMC10618427
Source: Rummagene, which extracts columns of genes from supplementary tables. Genes are given as human symbols even where the study used another organism, and not in the table's order.

Column: main.nxml--Gene
Caption: them, 72 and 67 genes were upregulated and downregulated in the high-risk group, respectively (**Table 3**)  DTPRGs between the low- and high-risk groups in the TCGA LUAD cohortSCGB1A1KIF23HLA-DQA1AQP4HJURPTNNT1PLA2G1BLMO3DPP4CDC45RNASE1LRFN4ABCA3CEP55CDT1MAD2L1INHACYP4B1CACNA2D2MCM10DMBT1TLR2CXCL14BPIFA1FCGBPFCER1ATNNC1TK1CRYMROS1TFF1CPS1ALOX15BCYP24A1KRT16ALPLSCGB2A1FOXM1CDCA3MELKCCNA2SLC7A5CPA3LYPD3TPX2NFIXCDC20MMP1ST3GAL5SLC2A1NCAPHPAEPCCNB1KIFC1SFTPCFSCN1CDCA8SELENBP1SLC22A3CD1CSLC47A1C4BPAAPOHPIGRHLA-DRACCNB2AQP3KIF4AFMO5UBE2CFOSL1RECQL4PBKUBE2STNS4SCNN1BCYP2B7PDUSP4HOPXKIF11IL37FGGNUDT1MYBL2ABCC2BIRC5ASPMMFAP4PGCPRC1NEK2WIF1AURKBRRM2SFTPDSLC34A2HMGA1CHRDL1ADH1BSCTRNKX2-1NDC80CYBRD1CENPEFGBCD207CDAPITX1GGTLC1DLGAP5GPC4PARM1ARNTL2TACC3KRT6ANDNFSFTPBCTSHHLFGINS2FGAPI3C7HSD17B6FOLR1NPC2AKR1B10PTPN13TMPRSS2CDKL2SERPINB5PLK1SERPIND1GJB3KIF18BS100PZNF750C1orf116TOP2A
Genes (139): ABCA3, ABCC2, ADH1B, AKR1B10, ALOX15B, ALPL, APOH, AQP3, AQP4, ASPM, AURKB, BIRC5, BMAL2, BPIFA1, C1orf116, C4BPA, C7, CACNA2D2, CCNA2, CCNB1, CCNB2, CD1C, CD207, CDA, CDC20, CDC45, CDCA3, CDCA8, CDKL2, CDT1, CENPE, CEP55, CHRDL1, CPA3, CPS1, CRYM, CTSH, CXCL14, CYBRD1, CYP24A1, CYP2B6, CYP4B1, DLGAP5, DMBT1, DPP4, DUSP4, FCER1A, FCGBP, FGA, FGB, FGG, FMO5, FOLR1, FOSL1, FOXM1, FSCN1, GGTLC1, GINS2, GJB3, GPC4, HJURP, HLA-DQA1, HLA-DRA, HLF, HMGA1, HOPX, HSD17B6, IL37, INHA, KIF11, KIF18B, KIF23, KIF4A, KIFC1, KRT16, KRT6A, LMO3, LRFN4, LYPD3, MAD2L1, MCM10, MELK, MFAP4, MMP1, MYBL2, NCAPH, NDC80, NDNF, NEK2, NFIX, NKX2-1, NPC2, NUDT1, PAEP, PARM1, PBK, PGC, PI3, PIGR, PITX1, PLA2G1B, PLK1, PRC1, PTPN13, RECQL4, RNASE1, ROS1, RRM2, S100P, SCGB1A1, SCGB2A1, SCNN1B, SCTR, SELENBP1, SERPINB5, SERPIND1, SFTPB, SFTPC, SFTPD, SLC22A3, SLC2A1, SLC34A2, SLC47A1, SLC7A5, ST3GAL5, TACC3, TFF1, TK1, TLR2, TMPRSS2, TNNC1, TNNT1, TNS4, TOP2A, TPX2, UBE2C, UBE2S, WIF1, ZNF750

Column: mmc3.xls-Sheet1-logFC
Caption: Multimedia component 3
Genes (1924): A4GALT, AADAC, AARSD1, ABAT, ABCA12, ABCA4, ABCA5, ABCC2, ABCC3, ABCC4, ABCC5, ABCD1, ABCE1, ABHD16B, ABHD4, ABTB1, ACCS, ACE2, ACER2, ACHE, ACKR3, ACOT7, ACOX2, ACP3, ACSS1, ACTL6A, ADAMTSL4, ADAMTSL5, ADARB1, ADCY3, ADCY9, ADIRF, ADISSP, ADORA1, ADORA2B, ADPRH, ADPRHL1, ADRA2C, ADSL, AEN, AFAP1, AGFG2, AGPAT5, AGR2, AGXT, AHNAK, AHR, AHRR, AIMP2, AJUBA, AK4, AKAP12, ALCAM, ALDH1A1, ALDH3A1, ALDH3B1, ALDH3B2, ALDH4A1, ALDH5A1, ALDH7A1, ALDOC, ALG10, ALG8, ALPP, ALYREF, AMD1, AMIGO2, AMN, AMOT, AMOTL2, ANAPC7, ANKRD1, ANKRD13A, ANKRD2, ANKRD22, ANKRD33B, ANLN, ANO1, ANP32A, ANP32E, ANXA1, ANXA10, ANXA6, ANXA8, ANXA8L1, AOPEP, AOX1, AP5B1, APBB2, APOBEC3B, APOD, APOL1, APOL6, APOO, AQP3, AREG, ARHGAP18, ARHGAP19, ARHGAP4, ARHGEF17, ARHGEF37, ARID5B, ARL15, ARL4D, ARMCX3, ARNT2, ARRDC3, ARSA, ARSB, ARSD, ASAH1, ASAP3, ASF1B, ASPH, ASPM, ASRGL1, ASS1, ATAD2, ATAD3A, ATAD3B, ATAD5, ATF3, ATG9B, ATL2, ATP1B1, ATP2B4, ATP6V1B1, ATP6V1C2, ATP6V1E1, ATP7B, ATP8B1, ATP9A, AUNIP, AURKA, AURKB, AXL, B4GALNT3, BAG1, BAG2, BAMBI, BCAM, BCCIP, BCL2L11, BCL6, BCS1L, BET1L, BEX2, BFSP1, BHLHE40, BHLHE41, BICD1, BIK, BIRC5, BKGD, BLACAT1, BLM, BLNK, BLVRB, BMAL2, BMP6, BNIPL, BOLA3, BOP1, BORA, BPGM, BPIFA1, BRCA1, BRI3BP, BRIX1, BSDC1, BST2, BTC, BTG1, BTG2, BTN3A1, BTNL9, BUB1, BUB1B, BUB3, BZW1, C11orf52, C11orf98, C14orf132, C17orf100, C1GALT1C1, C1QBP, C1QL1, C1QTNF1, C1R, C1RL, C1S, C1orf115, C1orf116, C1orf198, C22orf23, C2CD3, C2orf69, C6orf132, C6orf141, C9orf40, CA2, CA9, CAB39L, CALCOCO1, CALD1, CAMKK1, CAP2, CAPN5, CAPN8, CARD10, CASK, CAV1, CBLN3, CCDC28A, CCDC34, CCDC80, CCDC85B, CCDC86, CCL28, CCN2, CCNA2, CCNB1, CCNB2, CCND1, CCNF, CCNG2, CCNYL1, CCT5, CCT6A, CCT7, CD24, CD44, CD47, CD55, CD59, CD68, CD82, CDA, CDC20, CDC25A, CDC25B, CDC25C, CDC42EP2, CDC42EP3, CDC45, CDC6, CDC7, CDCA2, CDCA3, CDCA4, CDCA5, CDCA7, CDCA7L, CDCA8, CDIN1, CDK1, CDKL5, CDKN2B, CDKN2D, CDKN3, CDR2L, CDT1, CEACAM6, CEBPA, CEBPD, CELSR3, CENPA, CENPE, CENPF, CENPH, CENPI, CENPK, CENPL, CENPM, CENPN, CENPP, CENPQ, CENPT, CENPU, CENPV, CENPW, CEP128, CEP55, CEP83, CEP85, CERCAM, CERS4, CES2, CES4A, CFAP263, CGN, CHAC2, CHAF1A, CHAF1B, CHCHD3, CHD1L, CHD5, CHD6, CHEK1, CHEK2, CHMP1B, CHPF, CHPT1, CHRD, CHRNA5, CHST11, CILK1, CIT, CITED2, CITED4, CKAP2, CKAP2L, CKAP5, CKLF, CKS1B, CKS2, CLCF1, CLCNKA, CLDN1, CLDN23, CLDN3, CLDN4, CLDN7, CLEC7A, CLIC3, CLIC4, CLIC5, CLIP2, CLIP3, CLIP4, CLMB, CLN3, CLN6, CLSPN, CLSTN3, CLTB, CLU, CMBL, CMC2, CMKLR2, CMSS1, CNGB1, CNTRL, COA7, COL12A1, COL4A2, COL4A6, COMMD1, COPRS, COPS3, COQ3, COTL1, CPA4, CPAMD8, CPM, CPNE2, CPNE7, CPNE8, CRAT, CREB3L2, CREBRF, CREBZF, CRELD1, CRIM1, CRIP1, CRIP2, CROT, CRTAP, CRY1, CRYAB, CSE1L, CSF2RB, CSGALNACT1, CST6, CSTA, CSTF2, CTIF, CTNNAL1, CTPS1, CTSA, CTSC, CTSD, CTSF, CTSH, CTU2, CUEDC1, CUL7, CXCL17, CYB5R1, CYB5R2, CYBRD1, CYCS, CYP1A1, CYP26A1, CYP27C1, CYP2J2, CYP4B1, CYP4F3, CYRIA, CYTH3, DAB2, DAG1, DAP, DAPK1, DAPP1, DARS2, DBF4, DBF4B, DBP, DCAF13, DCAF6, DCBLD2, DCLK1, DCLK2, DCPS, DDAH1, DDIAS, DDX10, DDX11, DDX21, DDX39A, DEGS1, DEGS2, DEPDC1, DEPDC1B, DGAT2, DHFR, DHRS12, DHRS9, DHTKD1, DHX58, DIAPH3, DIO2, DIPK1A, DIRAS2, DKC1, DKK1, DKK3, DLGAP5, DNAH14, DNAJB2, DNAJB9, DNAJC15, DNAJC4, DNAJC9, DNASE1L1, DNASE2, DNMBP, DNMT1, DOCK10, DOCK11, DOK4, DONSON, DPCD, DPP9, DPYD, DPYSL2, DRAM1, DRAP1, DRC8, DSCC1, DSTN, DTD1, DTD2, DTL, DTX4, DTYMK, DUS3L, DUSP1, DUSP16, DUSP2, DUSP4, DUSP6, DUSP7, DUSP9, DYSF, E2F8, EBNA1BP2, EBPL, ECE2, ECH1, ECT2, EDN1, EEF1A1, EEF1E1, EEF2KMT, EEIG1, EFCAB14, EFHD1, EFNA1, EFNB2, EFS, EGR1, EID3, EIF2B2, EIF2B3, EIF3J, EIF4A2, EIF4E, EIF5A, EIF5AL1, ELF3, ELK3, ELOVL3, ELOVL6, ELOVL7, ELP4, EMC9, EME1, EME2, EMG1, EML4, EMP1, EMP3, ENPP4, ENPP5, ENTPD8, EPAS1, EPB41L2, EPB41L5, EPHA2, EPHB2, EPOR, EPS8L1, ERBB2, ERBB3, ERCC6L, ERCC8, EREG, ERMAP, ERO1A, ERRFI1, ESCO2, ESPL1, ESPN, ETFB, ETS1, ETV4, ETV5, EVA1B, EVPLL, EXO1, EXOC6, EXOSC8, EXOSC9, EXPH5, EZH2, F11R, F12, FADS2, FADS3, FAF1, FAH, FAM107B, FAM131C, FAM216A, FAM229A, FAM43A, FAM53B, FAM78A, FAM81A, FAM89B, FANCA, FANCD2, FANCI, FARP1, FARSB, FBL, FBLN1, FBLN5, FBXL3, FBXL6, FBXL8, FBXO2, FBXO32, FBXO44, FBXO5, FCHSD1, FEN1, FEZ2, FGD3, FGF18, FGFBP1, FH, FHDC1, FIRRM, FJX1, FKBP4, FKBP5, FKBP9, FLVCR2, FNBP1L, FOCAD, FOLR1, FOSL1, FOSL2, FOXB1, FOXC1, FOXJ1, FOXM1, FOXN3, FOXN4, FOXO4, FOXO6, FRMD6, FSCN2, FSTL1, G2E3, GAA, GAB1, GAB2, GABARAP, GABARAPL1, GABPB1, GABRE, GADD45B, GAL, GALM, GARIN5A, GART, GAS2L3, GASK1B, GATA2, GATA3, GATA6, GBP2, GCAT, GCLC, GDF15, GDPD3, GDPD5, GEMIN2, GEMIN4, GEMIN6, GGT6, GGTLC2, GHDC, GINS1, GINS2, GINS3, GINS4, GLB1, GLB1L2, GLCCI1, GLI2, GLI4, GLRX, GLRX3, GLS, GM2A, GMDS, GMNN, GMPS, GNAI1, GNG4, GNPNAT1, GOLGB1, GOLPH3, GPAT2, GPATCH4, GPHN, GPHRB, GPLD1, GPNMB, GPR137B, GPR158, GPR176, GPRC5A, GPRC5C, GPRIN2, GPSM2, GPX2, GREB1L, GRHL3, GRN, GRWD1, GSN, GSTK1, GSTM3, GSTO1, GSTO2, GSTZ1, GTF3C6, GTSE1, GYS1, H1-0, H1-2, H2AC15, H2AC25, H2AC6, H2AX, H2AZ1, H2BC12, H2BC21, H2BC5, H4C8, HACD1, HACD4, HADH, HAS3, HAT1, HAUS1, HAUS7, HAUS8, HBP1, HCAR2, HCFC1R1, HDAC5, HEATR5A, HECA, HEG1, HELLS, HELZ2, HERPUD1, HES2, HFE, HGH1, HHIPL2, HILPDA, HIPK2, HIVEP1, HIVEP2, HIVEP3, HJURP, HMGA1, HMGA2, HMGB1, HMGB2, HMGB3, HMGCS1, HMMR, HNRNPAB, HNRNPL, HOMER2, HOMER3, HOXC11, HOXC13, HPCAL1, HPDL, HPGD, HPRT1, HPS5, HPSE, HS3ST1, HS6ST1, HS6ST2, HSD11B2, HSD17B14, HSD3B1, HSP90AA1, HSPA2, HSPA8, HSPB1, HSPB8, HSPD1, HSPE1, HTRA1, HUNK, HYLS1, HYPK, IARS1, ICAM1, ICAM5, ID1, ID2, IDUA, IER5, IFI6, IFIT1, IFIT2, IFITM1, IFITM2, IFITM3, IFRD2, IFT56, IGBP1, IGF2, IGFBP2, IGFBP3, IGFBP4, IGFBP5, IGFL1, IGFN1, IGIP, IGSF23, IGSF9, IL11RA, IL15RA, IL17RC, IL17RE, IL1R1, IL1R2, IMP4, INAFM2, INCENP, ING4, INHA, INHBA, INHBB, INO80B, INPP4A, INPP4B, INPP5J, INPP5K, INPPL1, INSL4, IPMK, IPO11, IPO4, IPO5, IQGAP3, IRAK1, IRF6, IRF9, IRS1, IRX6, ISYNA1, ITGA2, ITGA3, ITGA6, ITGB2, ITGB3BP, ITGB5, ITGB6, ITM2B, ITPKC, ITPR2, JAG1, JAK3, JDP2, JMY, JPH2, JSRP1, JUND, JUP, KANK1, KAZALD1, KCNC3, KCNG1, KCNJ13, KCNK15, KCNK2, KCP, KCTD1, KDM1A, KIAA0513, KIAA0586, KIF11, KIF14, KIF15, KIF18A, KIF18B, KIF20A, KIF20B, KIF21A, KIF22, KIF23, KIF24, KIF2C, KIF4A, KIFC2, KLC4, KLF4, KLF8, KLHL2, KLHL24, KLHL30, KLK10, KLK5, KLK6, KLK7, KLK9, KNSTRN, KNTC1, KPNA2, KREMEN1, KREMEN2, KRI1, KRT13, KRT14, KRT16, KRT17, KRT18, KRT3, KRT4, KRT6A, KRT6B, KRT7, KRT9, KYNU, L1CAM, LAMA4, LAMB2, LAMC2, LAPTM4A, LAT2, LATS2, LBH, LBR, LDAF1, LDB1, LDHB, LDHD, LDLR, LDLRAD3, LGALS3, LGALS9B, LIF, LIFR, LIMA1, LIMK2, LIN9, LIPA, LIPG, LMBRD1, LMNB1, LMNB2, LMO7, LMTK1, LMTK3, LONRF3, LOXL4, LPAR1, LPAR5, LPCAT2, LRP1, LRP10, LRP11, LRP8, LRR1, LRRC24, LRRC40, LRRC59, LRRC8D, LSM6, LTB4R2, LTBP2, LTBP4, LYAR, LYN, LYNX1, LYPD6B, LYRM1, LYRM7, LZTS2, MAD2L1, MAFB, MAFF, MAGED1, MAGED2, MAGI1, MAK16, MALL, MAN1A1, MAN2B1, MANBA, MANSC4, MAP1LC3B, MAP2, MAP3K5, MAP3K8, MAP4K4, MAP7D3, MAPK4, MAPK8IP3, MAT2A, MATN2, MBNL1, MBNL2, MBNL3, MBOAT1, MCAM, MCEE, MCM10, MCM2, MCM3, MCM5, MCM6, MCM7, MCM8, MDGA1, MDK, ME2, ME3, MEF2A, MEGF6, MEGF8, MEIS2, MEIS3, MELK, MEST, MET, MEX3D, MFSD2A, MFSD6, MIB2, MICAL2, MICALL1, MID1, MIEF2, MIS18A, MIX23, MKI67, MKRN2OS, MLKL, MMD, MMP14, MMRN2, MND1, MNMIP1, MNS1, MOCOS, MOK, MON1A, MORN2, MORN4, MOSPD3, MPC2, MPZL1, MRAS, MRPL1, MRPL12, MRPL21, MRPL24, MRPL3, MRPL39, MRPL40, MRPL42, MRPL50, MRPS10, MRPS17, MRTO4, MSANTD3, MSLN, MSMO1, MST1R, MT1X, MT2A, MTFP1, MTFR1L, MTFR2, MTHFD1, MTHFD1L, MTHFD2, MTHFR, MUC1, MUC16, MUC5B, MXD4, MXI1, MYBL2, MYEOV, MYH14, MYH15, MYL12A, MYL9, MYO18A, MYO6, MYOZ1, MZT1, NAA10, NAA15, NASP, NAT1, NATD1, NCAPD2, NCAPD3, NCAPG, NCAPG2, NCAPH, NCAPH2, NCEH1, NCK2, NCKAP5L, NDC1, NDC80, NDFIP2, NDRG1, NDRG2, NDUFAF2, NDUFAF4, NECAB3, NEDD9, NEIL3, NEK2, NETO2, NEURL2, NF2, NFE2, NFKB2, NFKBIA, NFKBIZ, NGF, NINJ2, NISCH, NMB, NME1, NOC2L, NOC3L, NOG, NOL11, NOLC1, NOP16, NOP2, NOP56, NOP58, NOTCH1, NOTCH2, NOXA1, NPAS1, NPC2, NPM3, NPNT, NPTXR, NPY4R, NR0B1, NR3C1, NRARP, NRCAM, NRP1, NRP2, NSF, NSMCE1, NT5E, NTF4, NTHL1, NTMT1, NTN4, NUAK1, NUCB1, NUCLEOLIN, NUDC, NUDT4, NUF2, NUP107, NUP155, NUP188, NUP205, NUP210, NUP35, NUP37, NUPR1, NUSAP1, NXNL2, OAS3, OBSL1, OCEL1, ODF2, OGDHL, OGFRL1, OGT, OIP5, OLFML3, OLR1, OPLAH, OPN3, OPTN, ORC1, ORC6, ORMDL3, OSBPL3, OSBPL7, OSR2, OTUD1, OVCH2, P2RX4, P2RX5, P2RX6, PA2G4, PACSIN3, PADI2, PAICS, PAK1IP1, PALD1, PALM3, PAPSS2, PAQR6, PAQR7, PARD6B, PARP2, PARVA, PARVB, PAX8, PBK, PBXIP1, PCED1B, PCMTD1, PCNA, PCSK4, PCSK6, PCYOX1, PDCD2L, PDCD4, PDCD5, PDE4DIP, PDE5A, PDGFD, PDK3, PDLIM1, PDLIM7, PDSS1, PDZK1, PDZK1IP1, PEG10, PELI3, PEX6, PFAS, PFDN2, PFKP, PGAM2, PGPEP1, PHACTR2, PHF19, PHGDH, PHLDA1, PHYKPL, PIF1, PIGL, PIGZ, PIK3AP1, PIK3C2B, PIK3IP1, PINK1, PIP5K1B, PITRM1, PITX1, PJA1, PJA2, PKD2, PKIB, PKMYT1, PKN1, PKP2, PLA2G2F, PLA2R1, PLCD3, PLCE1, PLCXD2, PLD3, PLEK2, PLEKHA1, PLEKHA6, PLEKHB1, PLEKHF1, PLEKHG6, PLEKHH3, PLEKHO2, PLK1, PLK2, PLK4, PLLP, PLXNA1, PLXNA3, PLXNB1, PMAIP1, PMEL, PMEPA1, PNCK, PNO1, PNP, PNPLA2, PNPLA7, PNPT1, PNRC1, POC1A, PODXL, POLA1, POLA2, POLD1, POLD2, POLE2, POLM, POLQ, POLR1G, POLR2G, POLR3G, POP1, POP5, POPDC3, PPARG, PPIC, PPIF, PPIH, PPIL1, PPL, PPM1D, PPM1H, PPM1L, PPME1, PPP1R14B, PPP1R15A, PPP2R3A, PPP5C, PRC1, PRCP, PRDX6, PRELID1, PRICKLE1, PRICKLE4, PRIM1, PRKAR2B, PRKCA, PRKCH, PRMT1, PRMT3, PRMT5, PRR11, PRR15, PRR15L, PRR16, PRR5, PRR7, PRRC1, PRRG2, PRRT4, PRSS16, PRSS2, PRSS3, PRSS8, PRTFDC1, PSAPL1, PSAT1, PSCA, PSG5, PSMC3, PSMC3IP, PSMD11, PSMD2, PSMG1, PSPH, PSRC1, PTHLH, PTK6, PTPN14, PTPN21, PTPN6, PTPRK, PTPRU, PTTG1, PUS1, PUS7, PUSL1, PVRIG, PXMP2, PYGL, PYROXD2, QPRT, QTRT1, R3HDM1, RAB11FIP4, RAB13, RAB17, RAB40B, RAB43, RAB5B, RABAC1, RABEPK, RABGAP1L, RACGAP1, RAD51, RAD51AP1, RAD51C, RAD54B, RAD54L, RAI14, RALB, RAN, RANBP1, RAP1GDS1, RASA1, RASGRF1, RASSF2, RASSF5, RBBP8, RBBP8NL, RBL1, RCAN1, RECQL4, RELT, RERG, RFC2, RFC3, RFC4, RFC5, RGCC, RGL1, RGL3, RGMA, RGS20, RGS7, RHBDF1, RHOB, RHOBTB3, RHOU, RHOV, RIBC2, RILPL2, RIMKLB, RIN2, RMI1, RNASEH2A, RNASEH2B, RND3, RNF103, RNF144B, RNF145, RNF146, RNF215, RNF224, RNF225, ROR1, RPF2, RPH3AL, RPL39L, RPP25, RPP40, RRM1, RRM2, RRP1, RRP15, RRP1B, RRP9, RRS1, RSRP1, RTN2, RTN3, RUMY1, RUMY2, RUMY4, RUNX2, RUVBL1, RUVBL2, RWDD2A, RXRA, S100A2, S100A4, S100A8, S100A9, SAA2, SAAL1, SACK1A, SACK1D, SACK1E, SALL4, SAMD4A, SAMD9, SAP30, SAPCD2, SASH1, SASS6, SAT1, SC5D, SCARA3, SCARB2, SCD, SCD5, SCIN, SCLT1, SCLY, SCRN2, SCX, SDCBP2, SDSL, SEC14L2, SEC22B, SEC24D, SEC31B, SECTM1, SEMA3B, SEMA3C, SEMA3F, SEMA5A, SEMA6B, SERF2, SERINC1, SERINC5, SERPINB2, SERPIND1, SERPINE2, SERPING1, SERTAD3, SESN1, SEZ6L2, SF3A3, SF3B3, SFN, SFR1, SGMS1, SGSM1, SH2B2, SH3BGRL3, SH3BP4, SH3PXD2A, SH3TC1, SH3TC2, SH3YL1, SHC2, SHC3, SHCBP1, SHFL, SHISA4, SHROOM3, SIGMAR1, SIRPA, SIRPB2, SIVA1, SKA2, SKA3, SKP2, SLC12A4, SLC15A2, SLC16A13, SLC16A4, SLC17A5, SLC18B1, SLC19A1, SLC19A2, SLC1A6, SLC20A1, SLC22A23, SLC25A13, SLC25A15, SLC25A29, SLC25A32, SLC25A45, SLC26A1, SLC26A11, SLC26A2, SLC27A1, SLC27A2, SLC28A3, SLC29A2, SLC2A10, SLC31A2, SLC35A1, SLC35D1, SLC38A9, SLC40A1, SLC41A1, SLC43A3, SLC44A2, SLC45A3, SLC46A3, SLC47A2, SLC4A3, SLC4A8, SLC66A3, SLC6A12, SLC6A9, SLC7A1, SLC7A6, SLC7A7, SLC7A8, SLC9A2, SLC9A7, SLCO1B3, SLF2, SLIRP, SLPI, SMC2, SMC4, SMPD3, SMPDL3A, SMURF2, SNCG, SNRNP25, SNRNP40, SNRPA1, SNRPB, SNRPD1, SNRPF, SNTB1, SNX21, SOCS3, SOD3, SOS2, SOX15, SOX4, SOX9, SP6, SPA17, SPACA4, SPAG1, SPAG5, SPAG9, SPATA25, SPATS2L, SPDL1, SPHK1, SPINT1, SPIRE2, SPNS2, SPOCK1, SPP1, SPRED1, SPRED2, SPRR1B, SPRR3, SPRY2, SPRY4, SPSB3, SQLE, SREBF2, SRM, SRMS, SRPX2, SSBP1, SSBP2, SSRP1, SSX2IP, ST3GAL1, STAMBPL1, STARD13, STAT2, STAT3, STC1, STC2, STEAP1, STEAP1B, STEAP2, STEAP4, STIM1, STK17A, STK38, STK38L, STK39, STMN3, STOM, STRA6, STS, STX7, STXBP6, SUMF1, SUN1, SURF2, SUSD6, SUV39H1, SUV39H2, SWAP70, SYNE2, SYNGR1, SYNPO, SYT17, SYT7, TAB3, TAC3, TACC1, TACC3, TACSTD2, TAF1A, TANC2, TANGO6, TBC1D1, TBC1D17, TBC1D31, TBC1D4, TBC1D9, TBX2, TBX20, TCEAL1, TCEAL8, TCF7L1, TCN1, TCN2, TCOF1, TCP11L1, TCP11L2, TELO2, TESK2, TEX2, TEX30, TFAP4, TFDP2, TFF1, TFPI, TFPI2, TGFBI, TGFBR2, TGFBR3, TGM1, TGM2, THAP8, THBD, THBS1, THBS3, THNSL2, THOP1, THSD4, TIAM1, TICRR, TIMM10, TIMM21, TIMM50, TIMP2, TIMP3, TIMP4, TINCR, TIPE1, TIPIN, TJP3, TK1, TLCD3A, TLE1, TLE2, TLR6, TM4SF1, TM4SF19, TM7SF2, TM7SF3, TMEM132A, TMEM139, TMEM14A, TMEM150A, TMEM156, TMEM158, TMEM171, TMEM178A, TMEM198, TMEM209, TMEM25, TMEM263, TMEM265, TMEM38B, TMEM45A, TMEM52B, TMEM59, TMEM74B, TMEM86A, TMEM86B, TMOD1, TMPO, TMPRSS13, TMPRSS3, TMPRSS4, TMPRSS6, TMSB4X, TMT1A, TMUB2, TNC, TNFAIP1, TNFAIP3, TNFRSF10A, TNFRSF11A, TNFRSF12A, TNFRSF18, TNFRSF21, TNFSF12, TNFSF4, TNNC1, TNNT2, TNS1, TNS4, TOM1, TOMM40, TOMM5, TONSL, TOP2A, TOR1AIP2, TOX2, TP53INP1, TP53INP2, TPI1, TPPP3, TPRA1, TPX2, TRA2B, TRAIP, TRAK2, TRAP1, TRAPPC2L, TRAPPC6A, TRIB2, TRIM13, TRIM14, TRIM17, TRIM29, TRIM38, TRIM4, TRIM59, TRIP13, TROAP, TRPM4, TSC22D3, TSPAN10, TSPAN3, TSPAN31, TSR1, TSSK3, TTC14, TTC27, TTC7B, TTF2, TTK, TTL, TTLL12, TTLL3, TUBA1B, TUBA1C, TUBA4A, TUBB2A, TUBB4B, TUBG1, TUBGCP3, TUFT1, TVP23C-CDRT4, TXLNG, TXNDC17, TXNDC5, TXNIP, TYMS, U2AF1L4, UACA, UBA2, UBA7, UBALD2, UBASH3B, UBE2C, UBE2E2, UBE2E3, UBE2G2, UBE2H, UBE2N, UBE2S, UBE2T, UBL3, UCHL5, UCK2, UCP2, UCP3, UGDH, UHRF1, ULK1, ULK2, UPK2, UPP1, UQCC2, UQCC3, URB2, USP11, USP2, USP43, USP53, UST, UTP20, VAMP1, VAMP7, VANGL1, VANGL2, VAV3, VDR, VEGFC, VEZF1, VGF, VGLL3, VGLL4, VIPR1, VLDLR, VPS18, VPS9D1, VRK1, VSTM2L, VTN, WBP1, WDFY2, WDHD1, WDR3, WDR4, WDR43, WDR45, WDR62, WDR74, WDR77, WFDC2, WFDC3, WIPI1, WNK2, WNT10A, WNT6, WNT7A, WNT9A, WRAP53, WWC1, WWC2, WWP1, XBP1, XDH, XRCC2, XRCC3, XRCC4, XTBD1, YARS1, YIPF1, YPEL3, YPEL5, ZBED2, ZBTB10, ZBTB18, ZBTB4, ZBTB42, ZFAND5, ZFTRAF1, ZFYVE1, ZHX2, ZNF219, ZNF239, ZNF33A, ZNF33B, ZNF358, ZNF362, ZNF365, ZNF385A, ZNF462, ZNF467, ZNF497, ZNF551, ZNF580, ZNF581, ZNF695, ZNF703, ZNF750, ZNRD2, ZSWIM8, ZWILCH, ZWINT

Column: mmc2.xls-Sheet1-logFC
Caption: Multimedia component 2
Genes (1300): AADAC, ABCA12, ABCA4, ABCC2, ABCC3, ABCC5, ABCD1, ABCE1, ABHD4, ABTB1, ACE2, ACHE, ACKR3, ACOT7, ACSS1, ACTG1, ACTL6A, ADAMTSL4, ADCY9, ADORA1, ADORA2B, ADPRHL1, ADRA2C, ADSL, AEN, AGPAT5, AGR2, AHRR, AIMP2, AJUBA, AK4, AKAP12, ALCAM, ALDH1A1, ALDH3B1, ALDH3B2, ALDH4A1, ALDH5A1, ALDH7A1, ALDOC, ALG10, ALG8, ALPP, ALYREF, AMD1, AMIGO2, AMN, AMOTL2, ANAPC7, ANKRD2, ANKRD22, ANKRD33B, ANLN, ANP32A, ANP32E, ANXA1, ANXA10, ANXA11, AP5B1, APLP2, APOBEC3B, APOO, ARHGAP19, ARHGDIB, ARHGEF17, ARHGEF37, ARL15, ARNT2, ARRDC3, ARSA, ARSD, ASAH1, ASAP3, ASF1B, ASPH, ASPM, ATAD2, ATAD3A, ATAD5, ATF3, ATG9B, ATP1B1, ATP2B4, ATP6V1C2, ATXN10, AUNIP, AURKA, AURKB, B4GALNT3, BAG2, BCAM, BCCIP, BCL2L11, BCL6, BCS1L, BET1L, BHLHE40, BICD1, BIK, BIRC5, BKGD, BLACAT1, BLM, BLNK, BMAL2, BMP6, BNIPL, BOLA3, BOP1, BORA, BPIFA1, BRCA1, BRI3BP, BRIX1, BSDC1, BTG1, BTG2, BTNL9, BUB1, BUB1B, BUB3, BZW1, C11orf52, C17orf100, C1QL1, C1RL, C1orf115, C1orf116, C1orf198, C22orf23, C2CD3, C2orf69, C6orf132, C6orf141, C9orf40, CA2, CA9, CAB39L, CALCOCO1, CALR, CAPN5, CAPN8, CARD10, CAV1, CCDC28A, CCDC34, CCDC85B, CCDC86, CCL28, CCNA2, CCNB1, CCNB2, CCNF, CCNG2, CCNYL1, CCT5, CCT6A, CCT7, CD151, CD24, CD47, CD55, CD59, CD63, CD82, CD9, CDA, CDC20, CDC25A, CDC25B, CDC25C, CDC42EP2, CDC42EP3, CDC45, CDC6, CDC7, CDCA2, CDCA3, CDCA4, CDCA5, CDCA7, CDCA7L, CDCA8, CDK1, CDKN2D, CDKN3, CDR2L, CDT1, CEACAM6, CEBPA, CEBPD, CELSR3, CENPA, CENPE, CENPF, CENPH, CENPI, CENPK, CENPL, CENPM, CENPN, CENPP, CENPQ, CENPU, CENPV, CENPW, CEP128, CEP55, CEP85, CES2, CETN2, CFAP263, CHAC2, CHAF1A, CHAF1B, CHCHD3, CHD1L, CHD5, CHEK1, CHEK2, CHPF, CHPT1, CHRNA5, CHST11, CIT, CITED2, CITED4, CKAP2, CKAP2L, CKAP5, CKS1B, CKS2, CLCF1, CLCNKA, CLDN1, CLDN3, CLDN4, CLIC3, CLIC5, CLIP2, CLIP3, CLN3, CLN6, CLSPN, CLSTN3, CLU, CMBL, CMC2, CMSS1, CNGB1, COA7, COL4A6, COPRS, COPS3, COQ3, COXFA4L3, CPAMD8, CPM, CPNE2, CPNE8, CRAT, CRIM1, CRIP1, CRIP2, CROT, CRTAP, CRY1, CRYAB, CSE1L, CSGALNACT1, CST3, CSTA, CSTF2, CTNNAL1, CTPS1, CTSC, CTSD, CTSF, CTSH, CXCL16, CXXC5, CYB5R1, CYB5R2, CYBRD1, CYCS, CYP1B1, CYP27C1, CYP2J2, CYP4B1, DAP, DAPK1, DARS2, DBF4, DBF4B, DBP, DCAF13, DCAF6, DCBLD2, DCLK1, DCLK2, DCPS, DDAH1, DDIAS, DDX10, DDX11, DDX21, DDX39A, DEGS1, DEPDC1, DEPDC1B, DESI1, DGAT2, DHFR, DHRS12, DHTKD1, DIAPH3, DKC1, DLGAP5, DNAH14, DNAJB2, DNAJC15, DNAJC19, DNAJC4, DNAJC9, DNASE1L1, DNMT1, DOK4, DONSON, DPP9, DPYSL2, DRAM1, DRC8, DSCC1, DSTN, DTD1, DTL, DTX4, DTYMK, DUS3L, DUSP1, DUSP16, DUSP4, DUSP6, DUSP9, E2F8, EBNA1BP2, ECE2, ECT2, EDN1, EEF1E1, EEF2KMT, EEIG1, EFCAB14, EFNA1, EGR1, EIF2B2, EIF2B3, EIF3J, EIF4E, EIF4EBP1, EIF5AL1, ELF3, ELOVL6, ELP4, EMC9, EME1, ENPP4, ENPP5, EPAS1, EPB41L5, EPHA2, EPHB2, ERBB3, ERCC6L, ERCC8, ERMAP, ERO1A, ERRFI1, ESCO2, ESPL1, ESPN, ETV5, EXO1, EXOC6, EXOSC8, EXOSC9, EZH2, F12, FABP5, FAF1, FAH, FAM114A1, FAM131C, FAM216A, FAM43A, FAM81A, FANCA, FANCD2, FANCI, FARP1, FARSB, FBL, FBXO2, FBXO32, FBXO5, FDPS, FEN1, FGF18, FH, FHDC1, FILIP1L, FIRRM, FJX1, FKBP4, FOLR1, FOSL1, FOXB1, FOXC1, FOXM1, FOXO4, FOXO6, FXYD3, G2E3, GAA, GABARAP, GABARAPL1, GADD45A, GADD45B, GAL, GALM, GART, GAS2L3, GATA2, GATA3, GATA6, GCLC, GDF15, GDPD3, GEMIN2, GEMIN6, GGTLC2, GHDC, GINS1, GINS2, GINS3, GINS4, GLB1L2, GLRX, GLRX3, GMDS, GMNN, GMPS, GNAI1, GNG4, GNPNAT1, GOLPH3, GPATCH4, GPLD1, GPRC5A, GPRC5C, GPRIN2, GPSM2, GPX2, GREB1L, GRHL3, GRWD1, GSN, GSTM3, GTF3C6, GTSE1, GYS1, HACD1, HADH, HAT1, HAUS1, HAUS7, HAUS8, HBP1, HCAR2, HEATR5A, HELLS, HERPUD1, HFE, HGH1, HHIPL2, HILPDA, HJURP, HMGA1, HMGA2, HMGB1, HMGB2, HMGB3, HMGCS1, HMMR, HNRNPAB, HNRNPL, HOMER3, HOXC11, HOXC13, HPCAL1, HPDL, HPGD, HPRT1, HPS5, HPSE, HS3ST1, HS6ST1, HS6ST2, HSD11B2, HSD17B14, HSP90AA1, HSP90B1, HSPA2, HSPA5, HSPA8, HSPB8, HSPD1, HSPE1, HYLS1, ICAM1, ICAM5, ID1, ID2, ID3, IDUA, IER5, IFI6, IFITM2, IFT56, IGBP1, IGFBP2, IGFBP3, IGFBP4, IGFBP5, IGIP, IGSF23, IGSF9, IL17RC, IL17RE, IL1R1, IL1R2, IMP4, INAFM2, INCENP, INHA, INHBB, INPP5K, INSL4, IPMK, IPO11, IPO4, IPO5, IQGAP3, IRAK1, IRS1, IRX6, ISG15, ISYNA1, ITGA6, ITGB1BP1, ITGB3BP, ITGB6, ITM2B, ITPKC, JAG1, JDP2, JSRP1, JUND, JUP, KANK1, KCNG1, KCNK15, KCNK2, KCP, KCTD1, KDM1A, KIAA0513, KIAA0586, KIF11, KIF14, KIF15, KIF18A, KIF18B, KIF20A, KIF20B, KIF21A, KIF22, KIF23, KIF24, KIF2C, KIF4A, KLC4, KLK10, KLK6, KNSTRN, KNTC1, KPNA2, KREMEN2, KRI1, KRT16, KRT17, KRT18, KRT19, KRT3, KRT4, KRT8, LAMB2, LAMP1, LAPTM4A, LBH, LBR, LCN2, LDAF1, LDHB, LDLR, LDLRAD3, LGALS3BP, LIF, LIN9, LIPG, LMBRD1, LMNB1, LMNB2, LMO7, LMTK1, LONRF3, LPCAT2, LRP10, LRP11, LRP8, LRR1, LRRC40, LRRC59, LRRC8D, LSM5, LSM6, LTB, LTBP2, LTBP4, LYN, LYNX1, LYPD6B, MAD2L1, MAFF, MAK16, MAN1A1, MAN2B1, MAP1LC3B, MAP2, MAP3K8, MAP4K4, MAP7D3, MAPK4, MARCKSL1, MATN2, MBNL3, MBOAT1, MCM10, MCM2, MCM3, MCM5, MCM6, MCM7, MCM8, MDK, ME2, MEGF6, MELK, MEST, MET, MEX3D, MFSD2A, MICALL1, MID1, MIEF2, MIS18A, MIX23, MKI67, MKKS, MKRN2OS, MMD, MND1, MNS1, MOCOS, MOK, MON1A, MORF4L2, MORN4, MPZL1, MRPL1, MRPL21, MRPL3, MRPL39, MRPL42, MRPS10, MRPS17, MRTO4, MSANTD3, MST1R, MT-CO1, MT-CO2, MT-CO3, MT-CYB, MT-ND3, MT2A, MTFR2, MTHFD1, MTHFD1L, MTHFD2, MTHFR, MUC1, MUC5B, MXD4, MXI1, MYBL2, MYEOV, MYH14, MYH15, MYOZ1, MZT1, NAA15, NASP, NAT1, NATD1, NCAPD2, NCAPD3, NCAPG, NCAPG2, NCAPH, NCAPH2, NCEH1, NCK2, NDC1, NDC80, NDFIP2, NDRG1, NDRG2, NEDD9, NEIL3, NEK2, NETO2, NEURL2, NFKB2, NFKBIA, NINJ2, NME1, NOC2L, NOC3L, NOL11, NOLC1, NOP2, NOP56, NOP58, NPAS1, NPC2, NPM3, NPNT, NQO1, NRARP, NSF, NT5E, NTMT1, NTN4, NUCB1, NUCLEOLIN, NUDC, NUF2, NUP107, NUP155, NUP188, NUP205, NUP210, NUP35, NUP37, NUPR1, NUSAP1, OAS3, OBSL1, OCEL1, ODF2, OGDHL, OIP5, OLFML3, OLR1, ORC1, ORC6, ORMDL3, OSR2, OTUD1, OVCH2, P2RX4, P2RX6, PA2G4, PADI2, PAICS, PAK1IP1, PALD1, PALM3, PAPSS2, PAQR7, PARP2, PARVA, PARVB, PBK, PBXIP1, PCED1B, PCNA, PCSK6, PCYOX1, PDCD2L, PDCD4, PDCD5, PDE4DIP, PDIA6, PDK3, PDLIM1, PDSS1, PDZK1, PDZK1IP1, PELI3, PERP, PFAS, PFDN2, PFKP, PGK1, PHF19, PHLDA1, PIF1, PIK3IP1, PINK1, PIP5K1B, PITRM1, PITX1, PJA1, PKIB, PKMYT1, PKN1, PKP2, PLA2G2F, PLCD3, PLD3, PLEK2, PLEKHA1, PLEKHG6, PLK1, PLK2, PLK4, PLLP, PMAIP1, PMEL, PNCK, PNO1, PNP, PNPLA2, PNPT1, PNRC1, POC1A, POLA1, POLA2, POLD1, POLD2, POLE2, POLQ, POLR2G, POLR3G, POP1, PPARG, PPBP, PPIC, PPIF, PPIH, PPIL1, PPL, PPM1D, PPM1H, PPME1, PPP1R15A, PPP5C, PRC1, PRDX1, PRDX6, PRIM1, PRKAR2B, PRMT1, PRMT3, PRMT5, PRR11, PRR15, PRR15L, PRR7, PRRG2, PRRT4, PRSS16, PRSS2, PRSS3, PRSS8, PRTFDC1, PSAT1, PSCA, PSMB1, PSMC3, PSMC3IP, PSMD11, PSMD2, PSME2, PSMG1, PSPH, PSRC1, PTGR1, PTHLH, PTK6, PTTG1, PUS1, PUS7, PXMP2, PYGL, PYROXD2, QPRT, R3HDM1, RAB11FIP4, RAB17, RAB40B, RAB5B, RACGAP1, RAD51, RAD51AP1, RAD51C, RAD54B, RAD54L, RALB, RAN, RANBP1, RAP1GDS1, RARRES1, RASGRF1, RASSF5, RBBP8, RBL1, RCAN1, RECQL4, RELT, RERG, RFC2, RFC3, RFC4, RFC5, RGCC, RGL1, RGS20, RGS7, RHOB, RHOBTB3, RHOV, RIBC2, RILPL2, RMI1, RNASEH2A, RNASEH2B, RNASET2, RND3, RNF144B, RNF145, RNF146, RNF225, RPF2, RPL39L, RPP25, RPP40, RPS27L, RRM1, RRM2, RRP1, RRP15, RRP1B, RRP9, RRS1, RTN2, RUMY1, RUMY2, RUMY4, RUVBL1, RUVBL2, RXRA, S100A2, SAAL1, SACK1A, SACK1D, SACK1E, SAP30, SAPCD2, SASS6, SC5D, SCARA3, SCD, SCD5, SCIN, SCLT1, SCLY, SCX, SDCBP2, SDSL, SEC22B, SECTM1, SEMA3B, SEMA3F, SERINC5, SERPINE2, SESN1, SEZ6L2, SF3A3, SF3B3, SGSM1, SH2B2, SH3BP4, SH3TC1, SH3YL1, SHC2, SHC3, SHCBP1, SHISA4, SHROOM3, SIGMAR1, SKA2, SKA3, SKP2, SLC12A4, SLC15A2, SLC16A13, SLC18B1, SLC19A1, SLC19A2, SLC1A6, SLC20A1, SLC22A23, SLC25A13, SLC25A15, SLC25A32, SLC26A2, SLC27A1, SLC29A2, SLC2A10, SLC2A3, SLC35A1, SLC38A9, SLC40A1, SLC41A1, SLC43A3, SLC44A2, SLC45A3, SLC46A3, SLC6A9, SLC7A1, SLC7A8, SLC9A2, SLC9A7, SLIRP, SLPI, SMC2, SMC4, SMPDL3A, SNRNP40, SNRPA1, SNRPB, SNRPD1, SNRPF, SNTB1, SNX21, SOCS3, SOD3, SOX15, SOX4, SOX9, SPA17, SPACA4, SPAG5, SPATS2L, SPDL1, SPINT1, SPINT2, SPNS2, SPOCK1, SPRED2, SPRY2, SPRY4, SQSTM1, SRM, SRMS, SRPX2, SSBP1, SSBP2, SSRP1, SSX2IP, STC1, STC2, STEAP1, STEAP1B, STEAP2, STEAP4, STK38, STK38L, STMN3, STOM, STRA6, STXBP6, SUN1, SUV39H1, SUV39H2, SWAP70, SYNGR1, SYNPO, TAC3, TACC3, TACSTD2, TAF1A, TAGLN2, TAX1BP1, TBC1D1, TBC1D31, TBC1D4, TBX2, TCEAL8, TCF7L1, TCN1, TCOF1, TCP11L1, TESK2, TEX30, TFAP4, TFF1, TFG, TFPI, TFPI2, TGFBI, TGFBR2, TGFBR3, THAP8, THBD, THOP1, THSD4, TIAM1, TICRR, TIMM10, TIMM21, TIMM50, TINCR, TIPE1, TIPIN, TJP3, TK1, TLE1, TLE2, TLR6, TM4SF1, TM4SF19, TM7SF3, TMBIM6, TMEM132A, TMEM139, TMEM14A, TMEM150A, TMEM156, TMEM171, TMEM178A, TMEM198, TMEM209, TMEM25, TMEM263, TMEM38B, TMEM40, TMEM52B, TMEM59, TMPO, TMPRSS4, TMPRSS6, TMT1A, TNFAIP1, TNFRSF10A, TNFRSF18, TNFRSF21, TNFSF12, TNNC1, TNS1, TNS4, TOM1, TOMM40, TOMM5, TONSL, TOP2A, TOX2, TP53INP2, TPI1, TPPP3, TPX2, TRA2B, TRAIP, TRAK2, TRAP1, TRIM4, TRIM59, TRIP13, TROAP, TRPM4, TSC22D3, TSPAN1, TSPAN13, TSR1, TTC27, TTC7B, TTF2, TTK, TTL, TTLL12, TUBA1A, TUBA1B, TUBA1C, TUBA4A, TUBB, TUBB2A, TUBB4B, TUBG1, TUBGCP3, TUFT1, TVP23C-CDRT4, TXNIP, TYMS, UBA2, UBALD2, UBASH3B, UBC, UBE2C, UBE2E2, UBE2E3, UBE2H, UBE2N, UBE2S, UBE2T, UBL3, UCHL1, UCHL5, UCK2, UCP2, UGDH, UHRF1, ULK1, UPK2, UQCC2, URB2, USP11, USP2, USP43, UST, UTP20, VAMP7, VANGL1, VANGL2, VDR, VEGFC, VGF, VGLL3, VIPR1, VLDLR, VRK1, VSIG2, VSTM2L, WDHD1, WDR3, WDR4, WDR43, WDR62, WDR74, WDR77, WFDC2, WIPI1, WNK2, WNT10A, WNT7A, WNT9A, WRAP53, WWC1, XAGE2, XDH, XRCC2, XRCC3, XRCC4, YBX1, YIPF3, YPEL3, YPEL5, ZBTB10, ZBTB18, ZBTB4, ZFAND5, ZNF239, ZNF33B, ZNF358, ZNF695, ZNF703, ZNF750, ZWILCH, ZWINT
